Gene lists read by software from the paper's tables and supplementary files (Rummagene). Names were converted to human gene symbols, whatever the organism studied; row order is not kept.

Genes (11): ABCB1, ABCC1, ABCC2, ABCC3, ABCC4, ABCC5, ABCC6, ABCG2, ALPL, ENPP1, NT5E
Column: ijms-22-03871.nxml--Gene
Caption: so to span exon–exon junctions in order to prevent any unwanted genomic DNA amplification (**Table 1**)  List of primers used in this studyΒ-actinABCC1ABCC2ABCC3ABCC4ABCC5ABCC6ABCG2ABCB1NT5ETNAPENPP1

Paper: PMC8069417
